Paper: PMC4456400
Source: Rummagene, which extracts columns of genes from supplementary tables. Genes are given as human symbols even where the study used another organism, and not in the table's order.

Column: ppat.1004883.s016.docx-3-Table_Primary_antibodies
Caption: proteins which were overlapping in the two datasets (iBAQ enrichment score) (Fig 2B and **S1 Text**)  Supplemental experimental procedures with references.(DOCX)  Click here for additional data file
Genes (13): VPS35, LAMP1, STIM1, SNX5, SNX2, GAPDH, SNX6, SQSTM1, HSP90B1, IGF2R, SNX1, KHDRBS1, BCL2

Column: ppat.1004883.s017.xlsx-Table_S1-Unnamed_2
Caption: 0.05, S2B Fig. These 351 host proteins are thus considered to be inclusion associated (**S1 Table**)  Inclusion associated host proteins.Protein ID = Uniprot ID of the first protein of the Majority protein column of a protein group. Majority protein groups identified in Lysates and Inclusion fractions are listed in the respective columns. Relative SD = standard deviation of the indicated percentage/ratio divided by mean (coefficient of variation). PEP Score = Posterior Error Probability as reported by MaxQuant. Inclusion SILAC L/H AVG = average of SILAC ratios in the inclusion fraction. SILAC enrichment analysis set = test performed with three (1) or two (2) SILAC ratios. Log2(iBAQ Enrichment) = log2 transformed iBAQ enrichment score as described in S1 Text; calculation of the relative abundance of the protein in the inclusion fraction relative to its relative abundance in the total cell lysate. Peptides = number of Razor + Unique peptides identified in each experiment. Inclusion Quantification Qualifier = 1 if relative SD below 0.5. Lysate Quantification Qualifier: 0 = quantified on the basis of one experiment; 1 = quantified in all three experiments with two or more peptides and relative SD below 0.5; as (1) but less than two peptides in one experiment; 3 = as 2 but only in found in two of three experiments;— = relative SD above 0.5; N = quantified based on dataset from Nagaraj et al. 2011 [31].(XLSX)  Click here for additional data file
Genes (347): DHCR7, TMED4, YBX1, PGD, RAB13, CEP85, ARPC1B, LPCAT3, JUP, CCT8, RAN, TMOD3, SYPL1, EPHX1, ARL6IP5, SNX2, ARFGAP1, FIS1, TXNDC12, ATP2A2, SIPA1L3, DSG1, EPS8, YWHAB, TMEM43, PPP4R1, COTL1, DNAJB11, ERP44, NSDHL, TFRC, MANF, CERT1, VPS29, SEC63, RER1, PRDX1, HYOU1, ATXN10, PDIA4, ARG1, TMED7, ERAP1, ERO1A, VCP, CALU, PSMB1, TPI1, SH3TC1, ILK, EFHD2, TRAF7, HSPB1, TPM2, ELOVL1, EEF1D, DYNC1I2, UBE2N, CCT2, DNAJC3, HSPA1A, DSC1, DSP, DCTN1, LMAN1, PKM, TXNDC5, AGTRAP, SACM1L, ERG28, MLEC, PSMA7, ATP6AP2, RAB2A, STX7, LRRC59, VPS35, GNB2, NFXL1, LSG1, TMX1, BSG, VAMP3, CRELD2, VAPB, STT3A, B2M, FAM91A1, GDA, RAB27B, S100A14, RAB1B, VAMP8, STIM1, P3H1, PPIB, PGRMC2, APMAP, YWHAE, CEP164, S100A4, AP1B1, COPG1, PPP1CB, HSPH1, INF2, PSMB7, ATL3, EBP, CD59, TPD52L2, DDOST, PDIA6, TARS1, ARPC4, RPLP2, RAB14, CAP1, SNX1, ACSL3, HACD3, CYB5A, ALG1, CANX, PDIA3, RDH11, HM13, ALDOA, M6PR, ITGA2, ACTR3, RPN2, SEC22B, AARS1, CALR, AP1G1, DYNC1H1, ATP6V0D1, ACTR2, GNB1, DCD, RAP1B, CISD2, PGK1, NMD3, TMED9, P3H2, ALDH3A2, EEF2, LDLR, SLC16A3, POR, STT3B, IGF2R, RPLP0, PRDX2, TMX2, NCSTN, SPCS3, CCT5, FKBP10, ERMP1, GNAS, TECR, SYNGR2, ERLIN1, FOLR1, DNAH6, DCTN4, STX4, SERPINB5, HSP90AA1, ARF3, CLTC, ZMPSTE24, NCEH1, MYDGF, ANXA1, ATP6V0A1, REEP5, CAPZB, PAICS, MLKL, GPI, ARPC2, CLINT1, YWHAH, SNX4, PKP3, DHCR24, P4HB, RAC1, VARS1, LRRFIP1, CCT3, TKT, DNAJA1, AAAS, AUP1, SDF2, MAP1S, UBXN6, CCDC47, CYBA, RAB10, RAB12, SDF4, NENF, CFL1, MIA3, LZTS2, RAB8A, VKORC1L1, TMED10, HSPA8, KRT18, CD44, PIK3R2, MTCL2, LPCAT1, S100A9, ASPH, RAB35, CYP51A1, PTGES, SRPRB, PRKCD, PRKCSH, CSPP1, SUMF2, PSMD2, FLII, ANXA5, N4BP3, UGGT1, GNG12, CNPY2, PRDX6, ANXA2, BASP1, CCT4, CCT6A, EZR, DNAJC10, EIF2S1, TCP1, CCT7, HSPA5, LDHB, ITGA6, SPCS1, PFN1, ENO1, LRPAP1, NIBAN1, FHL2, PRDX4, PSMA3, EEF1G, PIGT, EGFR, RAB3D, PSMA1, TEX264, ITGB4, STIP1, S100A6, EPHA2, PTGES3, ITPR3, YWHAQ, EIF2S3, SQSTM1, P4HA1, NACA, ATP1A1, DAD1, CDC42, LAMA3, FKBP4, PRAMEF20, ADAM9, SERPINH1, ATP13A1, EMC1, ATP6V1G1, EIF5B, SEC61A1, FSCN1, YWHAG, ERP29, RAB11B, RAB6A, SLC7A5, MBOAT7, HSP90B1, STIM2, SLC3A2, RPN1, PIGU, RHOG, YWHAZ, MYOF, EEF1A1, KDSR, VAPA, VCL, CAPRIN1, GNAI3, YTHDF2, GAPDH, SCAMP3, AZGP1, HMOX2, SPTLC2, GDI2, TPM3, PGRMC1, CROCC, ALG5, SEC11A, TMEM33, PPP1R12A, BCAP31, SPINT2, SFN, TPM4, PODXL, COPA, ERLIN2, PPP4C, HSP90AB1, RTN4, RAP2B, RCN1, CAPZA1, LMAN2, RHOC, LDHA, PCM1, NHERF2, SNX5, GANAB, SNX6, ALDOC, CAPNS1, ACTN4
